Paper: PMC7823731
Gene lists read by software from the paper's tables and supplementary files (Rummagene). Names were converted to human gene symbols, whatever the organism studied; row order is not kept.

Column: antioxidants-10-00048.nxml--Gene_Symbol
Caption: the elongation factor-1α used as an internal control. The primer sequences are listed in **Table 1**  Primer sequences used for real-time polymerase chain reaction (PCR)VEGFASLC2A1HIF1AEPAS1ARNTEEF1A1
Genes (6): SLC2A1 HIF1A EEF1A1 EPAS1 VEGFA ARNT
